Source: Rummagene, which extracts columns of genes from supplementary tables. Genes are given as human symbols even where the study used another organism, and not in the table's order.

Genes (46): F2, GRK5, LNPEP, CA2, ACE, ANPEP, OPRD1, CCKBR, PTGS2, HCRTR2, TACR2, HSP90AB1, CAPN1, PDK1, MMP3, REN, SLC33A1, BCL2, BACE1, MMP1, PDYN, CTSK, TACR3, MMP9, PLA2G7, AGTR1, OPRK1, MET, SLC7A11, SRC, MAPK12, XIAP, MMP2, NTSR1, HDAC8, CTSL, CBX4, MMP8, MAPK10, CACNA1B, OPRM1, GNRHR, CCR3, CTSB, HDAC1, HCK
Column: main.nxml-Table_7-Common_name

Paper: PMC12361604
